Paper: PMC9774487
Gene lists read by software from the paper's tables and supplementary files (Rummagene). Names were converted to human gene symbols, whatever the organism studied; row order is not kept.

Column: DataSheet_2.docx-2-Unnamed_0; DataSheet_2.docx-3-Unnamed_0
Caption: Click here for additional data file
Genes (5): CD4, LBP, IL6, CD8A, CRP
